Paper: PMC9437562 (part 4 of 6)
Gene lists read by software from the paper's tables and supplementary files (Rummagene). Names were converted to human gene symbols, whatever the organism studied; row order is not kept.

Column: can-21-3836_suptable_10_suppst10.xlsx-gene_usage-Supplementary_Table_10_Top_factor_defining_genes_Gene_usage_per_factor_determined_by_NMF
Caption: Click here for additional data file
Genes (1724): A2M AADAC AASS ABCA1 ABCA13 ABCA3 ABCA4 ABCA6 ABCA8 ABCA9 ABCB1 ABCC3 ABCC9 ABCG1 ABHD5 ABI3BP ABTB2 ACADL ACKR1 ACKR3 ACOXL ACP5 ACSL4 ACSM3 ACTA2 ACTB ACTG1 ACTG2 ACVRL1 ADAM12 ADAM19 ADAM23 ADAM28 ADAMDEC1 ADAMTS1 ADAMTS12 ADAMTS16 ADAMTS4 ADAMTS5 ADAMTS6 ADAMTS9 ADAMTSL1 ADAMTSL3 ADARB2 ADGB ADGRB3 ADGRF1 ADGRF5 ADGRL2 ADGRL3 ADGRL4 ADH1B ADIRF ADM ADTRP AEBP1 AFAP1L1 AFF3 AGBL1 AGBL4 AGER AGR2 AGR3 AGTR1 AGTR2 AIF1 AKAP12 AKR1B10 AKR1C1 AKR1C2 AKR1C3 ALDH1A2 ALOX15B ALOX5 ALOX5AP ALPL ANGPT1 ANGPT2 ANGPTL1 ANGPTL2 ANGPTL4 ANK2 ANK3 ANKFN1 ANKH ANKRD1 ANKRD22 ANKRD36C ANKRD37 ANLN ANO1 ANO2 ANO4 ANOS1 ANPEP ANTXR1 ANXA1 ANXA2 ANXA3 AOAH APBB1IP APLN APLNR APOBEC3A APOC1 APOD APOE APOLD1 AQP1 AQP3 AQP4 AQP5 AQP9 ARC AREG ARHGAP11B ARHGAP15 ARHGAP18 ARHGAP29 ARHGAP42 ARHGAP6 ARHGDIB ARHGEF26 ARHGEF38 ARL15 ARMC3 ARRDC3 ARSG ASAP1 ASPM ASPN ATAD2 ATF7IP2 ATP10A ATP10B ATP13A4 ATP1B1 ATP1B3 ATP2B1 ATP6V0D2 ATP8B4 AURKA AURKB AXL AZGP1 B2M B3GNT5 B3GNT7 B4GALNT3 BAALC BAAT BACH2 BASP1 BCAT1 BCL11A BCL11B BCL2 BDNF BGN BICC1 BIRC3 BIRC5 BLK BMP1 BMP5 BMP6 BMPER BMPR1B BNC2 BNIP5 BPIFA1 BPIFB1 BRCA1 BRCA2 BRINP1 BRIP1 BST2 BTG2 BTLA BTNL9 BUB1 C11orf16 C16orf89 C1QA C1QB C1QC C1R C1orf87 C21orf58 C22orf15 C3 C4BPA C4BPB C5AR1 C6orf118 C7 C7orf57 C8orf34 CA1 CA10 CA12 CA2 CA4 CA8 CABCOCO1 CACHD1 CACNA1C CACNA1D CACNA2D1 CACNB2 CACNB4 CADM1 CADM2 CALCRL CALD1 CALHM6 CALR CAMK1D CAPG CAPN13 CAPS CAPSL CASS4 CATSPERB CAV1 CAV2 CAVIN2 CCBE1 CCDC102B CCDC141 CCDC17 CCDC170 CCDC18 CCDC3 CCDC30 CCDC39 CCDC60 CCDC78 CCDC80 CCDC85A CCDC88A CCL11 CCL13 CCL17 CCL18 CCL19 CCL2 CCL20 CCL21 CCL22 CCL23 CCL3 CCL4 CCL5 CCL8 CCN1 CCN2 CCN5 CCNB1 CCNB2 CCR6 CCR7 CD14 CD163 CD1A CD1C CD1E CD2 CD207 CD247 CD248 CD27 CD34 CD36 CD37 CD38 CD3D CD3E CD48 CD52 CD53 CD55 CD5L CD63 CD68 CD69 CD7 CD74 CD79A CD79B CD80 CD83 CD86 CD9 CD93 CD96 CDC20 CDC25C CDCA2 CDCA3 CDCA7 CDH11 CDH13 CDH2 CDH20 CDH23 CDH5 CDH6 CDHR3 CDHR4 CDK1 CDKN1A CEACAM6 CEBPB CEMIP CEMIP2 CENPE CENPF CENPK CENPP CEP126 CEP128 CES1 CFAP144 CFAP157 CFAP210 CFAP221 CFAP276 CFAP299 CFAP43 CFAP46 CFAP47 CFAP52 CFAP53 CFAP54 CFAP69 CFAP70 CFAP73 CFAP90 CFAP95 CFAP96 CFD CFH CFL1 CFTR CH25H CHCT1 CHI3L1 CHI3L2 CHIT1 CHL1 CHN2 CHODL CHRM3 CHST11 CHST9 CHSY3 CIBAR2 CIMAP3 CIMIP1 CIMIP2B CIT CITED2 CKAP2L CKS2 CLDN1 CLDN10 CLDN18 CLDN2 CLDN3 CLDN4 CLDN5 CLEC10A CLEC12A CLEC14A CLEC19A CLEC4E CLEC4F CLEC7A CLIC3 CLIC5 CLIC6 CLMP CLNK CLSPN CLSTN2 CLU CLXN CNKSR3 CNN1 CNTN4 CNTN6 CNTNAP3B COL10A1 COL11A1 COL12A1 COL15A1 COL16A1 COL1A1 COL1A2 COL21A1 COL3A1 COL4A1 COL4A2 COL4A3 COL4A4 COL5A1 COL5A2 COL5A3 COL6A1 COL6A2 COL6A3 COL6A6 COL8A1 COLEC12 COMP CORO1A COTL1 COX4I2 COXFA4L2 COXFA4L3 CP CPA3 CPA6 CPE CPED1 CPM CPVL CPXM2 CR1 CRABP2 CREB5 CRIM1 CRIP1 CRISPLD1 CRISPLD2 CRYAB CSF2RA CSF3 CSF3R CSGALNACT1 CST1 CST3 CST6 CST7 CSTB CTHRC1 CTLA4 CTNNAL1 CTSB CTSC CTSE CTSH CTSK CTSL CTSS CTSW CTSZ CX3CL1 CXCL1 CXCL10 CXCL11 CXCL12 CXCL13 CXCL14 CXCL17 CXCL2 CXCL3 CXCL5 CXCL6 CXCL8 CXCL9 CXCR4 CXCR6 CYB5A CYBA CYP24A1 CYP27A1 CYP2A6 CYP4B1 CYP7B1 CYYR1 DACH1 DAW1 DCC DCDC1 DCLK1 DCLK2 DCN DDIT4 DDX60L DEFB1 DEPDC1 DEPDC1B DEPP1 DERL3 DES DGKI DHRS9 DIAPH3 DIPK2B DKK1 DKK2 DKK3 DLC1 DLG2 DLGAP1 DLL4 DMBT1 DNAAF1 DNAH11 DNAH12 DNAH3 DNAH5 DNAH6 DNAH7 DNAH9 DNAI1 DNAI2 DNAI4 DNAI7 DNASE1L3 DOC2A DOCK10 DOCK4 DOCK8 DOK6 DPP10 DPP4 DPT DPYSL3 DRC1 DRC3 DTHD1 DTL DTNA DUSP1 DUSP2 DUSP6 DYNLRB2 DYNLT5 DYSF EBF1 EBI3 ECM1 ECRG4 ECSCR ECT2L EDA EDIL3 EDN1 EDN2 EDNRA EDNRB EEF1A1 EFNA5 EFNB2 EGFL6 EGFL7 EGR1 EGR2 EGR3 ELAPOR1 ELF3 ELMO1 ELN ELOB EMCN EMILIN1 EMP1 EMP2 EMP3 ENAM ENG ENKUR ENOX1 ENPP2 ENTPD1 ENTREP1 EPAS1 EPB41L2 EPB41L3 EPB41L5 EPCAM EPHA3 EPHA4 EPHX1 ERBB4 EREG ERG ERICH3 ERO1A ERRFI1 ESAM ESM1 ESR1 ESRRG ETS1 ETV1 EXOC3L4 EXOC6 EYA2 EYA4 F13A1 F3 FABP4 FABP5 FABP6 FAM111B FAM13C FAM162B FAM167B FAM216B FAM43A FAM81B FANCI FANK1 FAP FAT3 FBLN1 FBN1 FBP1 FBXL7 FBXO32 FCER1A FCER1G FCGBP FCGR1A FCGR2A FCGR2B FCGR3A FCN1 FCN3 FCRL1 FCRL5 FDCSP FGA FGD2 FGF13 FGF14 FGF7 FGFBP1 FGFR2 FGG FGL2 FHAD1 FHL1 FHL2 FHOD3 FIBIN FILIP1 FILIP1L FLI1 FLRT2 FLRT3 FLT1 FLT3 FLT4 FMNL2 FMO2 FMO3 FN1 FNIP2 FOLR1 FOLR2 FOS FOSB FOSL1 FOXF1 FOXJ1 FOXO1 FOXP2 FOXS1 FPR1 FPR3 FRAS1 FRMD4A FRMD5 FRMD6 FRMPD2 FRZB FST FSTL4 FTH1 FTL FTO FUT9 FYB1 FYB2 FYN G0S2 GADD45B GADD45G GALNT13 GALNT18 GAPDH GAS2L3 GAS6 GAS7 GBP1 GBP4 GDF15 GEM GFPT2 GGTLC1 GIMAP7 GJA1 GJA4 GJA5 GJB2 GK GKN2 GLCCI1 GLDN GLIPR2 GLIS3 GLS GLUL GNA14 GNG11 GNG2 GNGT1 GNLY GPC3 GPC5 GPC6 GPCPD1 GPIHBP1 GPM6A GPNMB GPR132 GPR171 GPR183 GPRC5A GPRIN3 GPX3 GRAPL GRB10 GREM1 GREM2 GRIA1 GRIA3 GRIK2 GRK5 GRM5 GRM8 GRN GRP GSTA1 GSTA2 GSTP1 GTSE1 GUCY1A1 GUCY1A2 GULP1 GZMA GZMB GZMH GZMK H1-2 H2AC6 H2AZ1 H2BC11 H2BC5 HAMP HAS2 HAVCR2 HBA1 HBA2 HBB HCK HCST HDAC9 HECW2 HEG1 HELLS HES1 HEY1 HEYL HFE HHIP HHLA2 HKDC1 HLA-A HLA-B HLA-C HLA-DMB HLA-DPA1 HLA-DPB1 HLA-DQA1 HLA-DQA2 HLA-DQB1 HLA-DQB2 HLA-DRA HLA-DRB1 HLA-DRB5 HLA-E HMCN1 HMGA2 HMGB2 HMGB3 HMGCS1 HMMR HMOX1 HNF4G HOATZ HOMER1 HOPX HOXD1 HPGD HPGDS HPSE2 HRH1 HS3ST2 HS3ST3A1 HS3ST5 HS6ST2 HSD11B1 HSP90AA1 HSP90AB1 HSP90B1 HSPA1A HSPA5 HSPA6 HSPA8 HSPB1 HTRA3 HTRA4 HYAL2 HYDIN ICAM1 ICAM2 ICOS ID1 ID2 ID3 IDO1 IFI27 IFI44L IFI6 IFIT1 IFIT2 IFIT3 IGF1 IGF2 IGFBP2 IGFBP3 IGFBP4 IGFBP5 IGFBP6 IGFBP7 IGLL5 IGSF6 IL12RB2 IL18 IL1B IL1R1 IL1R2 IL1RAP IL1RAPL2 IL1RN IL20RA IL22RA2 IL2RA IL2RG IL32 IL33 IL4I1 IL6 IL7R INHBA INHBB INPP4B INSIG1 INSR IPCEF1 IQGAP2 IQGAP3 IRF4 IRF8 ISG15 ISLR ISM1 ITGA1 ITGA11 ITGA2 ITGA4 ITGA6 ITGA8 ITGAX ITGB2 ITGB6 ITGB8 ITGBL1 ITIH5 ITLN2 ITM2A ITM2B ITPRID1 JAKMIP2 JAM2 JAML JCHAIN JUN JUNB KALRN KAZN KCNB2 KCND2 KCNE1 KCNE3 KCNE4 KCNIP1 KCNIP4 KCNJ15 KCNJ2 KCNMA1 KCNMB1 KCNMB2 KCNMB4 KCNN2 KCNQ3 KCNQ5 KCNT2 KCTD16 KCTD8 KDR KHDRBS2 KIAA1217 KIF14 KIF18B KIF20B KIF23 KIF26B KIF2C KIF4A KIT KLF6 KLHL29 KLHL32 KLHL4 KLK10 KLK11 KLRB1 KLRC1 KMO KNL1 KPNA2 KRT15 KRT16 KRT17 KRT18 KRT19 KRT7 KRT8 KYNU LAMA2 LAMA3 LAMA4 LAMB1 LAMB3 LAMC2 LAMC3 LAMP3 LAPTM5 LBH LCN2 LCP1 LDB2 LDLRAD1 LDLRAD4 LEF1 LGALS1 LGALS3 LGALS3BP LGR4 LGR5 LHFPL3 LHFPL6 LIF LIFR LILRB4 LILRB5 LIN7A LIPA LIPG LIPH LMCD1 LMNTD1 LMO3 LMO7 LPAR3 LPCAT2 LPL LRFN5 LRP2 LRRC32 LRRC46 LRRC4C LRRIQ1 LRRK2 LRRTM4 LRTM1 LSAMP LST1 LTB LTBP1 LTBP2 LTF LUM LURAP1L LY6E LY6H LY86 LYVE1 LYZ MACC1 MACROD2 MAFB MAGI2 MALL MALRD1 MAP1B MAP2 MAPK10 MARCHF1 MARCHF3 MARCKS MARCKSL1 MARCO MCAM MCF2L2 MCOLN2 MCTP1 MDK MDM2 MEDAG MEF2C MEGF9 MEIS1 MEIS2 MELK MEOX2 MERTK MET MFAP4 MGP MID1 MID1IP1 MITF MKI67 MKRN3 MME MMP1 MMP11 MMP13 MMP16 MMP19 MMP2 MMP3 MMP7 MMP9 MMRN1 MMRN2 MNDA MNS1 MOB3B MOGAT1 MOXD1 MPPED2 MRC1 MROH9 MS4A1 MS4A15 MS4A4A MS4A4E MS4A6A MS4A8 MSLN MSMB MSMO1 MSR1 MSRB3 MT-ATP6 MT-CO1 MT-CO2 MT-CO3 MT-CYB MT-ND1 MT-ND2 MT-ND3 MT-ND4 MT1E MT1G MT1H MT1M MT1X MT2A MUC21 MUC4 MUC5B MX2 MXRA8 MYC MYCT1 MYH10 MYH11 MYL9 MYLK MYO16 MYO1F MZB1 NABP1 NALF1 NAMPT NAPSA NAV3 NBL1 NCALD NCAM2 NCAPG NCEH1 NCKAP5 NCOA7 NDC80 NDRG1 NEBL NECAB1 NEDD9 NEGR1 NEIL3 NEK10 NELL1 NELL2 NFATC2 NFE2L3 NFKBIA NGF NHERF2 NHS NIBAN1 NKD1 NKG7 NLGN1 NMU NNMT NOSTRIN NOTCH4 NOX4 NPAS3 NPC2 NPL NPM1 NPR3 NR4A3 NR5A2 NRCAM NRG1 NRG3 NRP1 NRP2 NRXN3 NTM NTN1 NTN4 NTNG1 NTS NUAK1 NUPR1 NUSAP1 NYAP2 ODAD2 OLFML3 OLR1 OPCML ORM1 ORM2 OSBPL6 OSM OVCH1 P2RY13 P2RY14 P3H2 PACRG PAEP PAG1 PAK3 PALLD PALMD PAMR1 PAPPA PAPSS2 PARM1 PBK PCDH17 PCDH7 PCDH9 PCED1B PCNA PCOLCE PCOLCE2 PCSK1N PCSK2 PCSK5 PDE10A PDE1A PDE1C PDE3B PDE4B PDE4D PDE7B PDGFD PDGFRB PDK4 PDLIM3 PDPN PDZK1IP1 PDZRN3 PDZRN4 PELI1 PFN1 PGC PGF PGM1 PHLDA2 PHLDB2 PI15 PI3 PID1 PIEZO2 PIF1 PIGR PIK3C2G PIK3R3 PIK3R5 PIM2 PIP PKHD1 PKHD1L1 PKIA PKNOX2 PLA2G1B PLA2G2A PLA2G4A PLA2G7 PLAC8 PLAC9 PLAT PLAU PLAUR PLCB1 PLCB4 PLCE1 PLCL1 PLCXD3 PLD5 PLEK PLEKHG1 PLEKHH2 PLIN2 PLK1 PLK2 PLOD2 PLPP1 PLPP3 PLPPR1 PLTP PLVAP PLXDC2 PMP22 PODXL POLQ POSTN POU2AF1 POU6F2 PPARG PPARGC1A PPCDC PPIB PPM1G PPP1R14A PPP1R16B PPP1R3C PPP1R42 PPP2R2B PRAM1 PRC1 PRDM1 PRDM11 PRDM6 PRDX1 PRELP PREX2 PRF1 PRG4 PRICKLE1 PRICKLE2 PRKCB PRKD1 PRKG1 PROX1 PRR16 PRR29 PRRX1 PRSS1 PRSS23 PRSS3 PRUNE2 PSAP PTCHD1 PTCHD4 PTGDS PTGER3 PTGFR PTGIR PTGIS PTGS2 PTMA PTN PTPN13 PTPN22 PTPRB PTPRC PTPRCAP PTPRD PTPRG PTPRQ PTPRT PTPRZ1 PTRH1 PTTG1 RAB27B RAD51AP1 RAMP2 RAMP3 RANBP17 RAPGEF4 RARB RARRES1 RARRES2 RASD1 RASGRF1 RASGRF2 RASGRP3 RASSF6 RASSF8 RBMS3 RBP4 RBPJ RCAN1 RCAN2 RELN RERG RERGL RETN RFC3 RGCC RGS1 RGS13 RGS16 RGS17 RGS2 RGS5 RGS6 RGS7 RHOH RHOJ RHOV RIMKLB RIMS1 RIMS2 RIPOR2 RNASE1 RNASE6 RND1 RND3 RNF152 ROBO1 ROBO2 ROBO4 ROPN1L ROR1 ROR2 RP1 RPL21 RPL23A RPL3 RPL34 RPS18 RPS3A RPSA RRAD RRM2 RSPH1 RSPH9 RSPO3 RTKN2 RTN1 RUNX1T1 RUNX3 RYR2 S100A10 S100A11 S100A14 S100A2 S100A4 S100A6 S100A8 S100A9 S100B S100P SAA1 SAA2 SAA4 SACK1D SAMD4A SAMD5 SAMSN1 SAXO2 SCD SCD5 SCEL SCGB1A1 SCGB2A1 SCGB3A1 SCGB3A2 SCN1A SCN3A SCN7A SCNN1G SCTR SDC4 SDK1 SDR16C5 SDS SELE SELL SELP SEMA3A SEMA3C SEMA3D SEMA3E SEMA5A SEMA6A SEMA6D SERPINA1 SERPINB9 SERPIND1 SERPINE1 SERPINE2 SERPINF1 SERPING1 SERPINI2 SETBP1 SFMBT2 SFN SFRP2 SFTPA1 SFTPA2 SFTPB SFTPC SFTPD SGCD SGIP1 SGO1 SGO2 SGPP2 SH3BGRL3 SH3RF2 SH3RF3 SHANK3 SHISA6 SKAP1 SLC11A1 SLC12A2 SLC16A10 SLC1A3 SLC22A3 SLC25A5 SLC26A4 SLC26A9 SLC2A3 SLC30A4-AS1 SLC34A2 SLC35F3 SLC38A11 SLC39A8 SLC46A2 SLC4A4 SLC4A8 SLC5A8 SLC6A14 SLC6A4 SLC7A11 SLC7A2 SLC8A1 SLC8B1 SLC9A9 SLCO2A1 SLCO2B1 SLCO4C1 SLCO5A1 SLIT2 SLIT3 SLPI SMC4 SMOC2 SNCA SNCAIP SNTG2 SNTN SNX10 SOCS2 SOCS3 SOD3 SORBS1 SORBS2 SOSTDC1 SOX17 SOX4 SOX5 SPAG16 SPAG17 SPAG6 SPAG8 SPARC SPARCL1 SPATA17 SPC25 SPEF2 SPI1 SPINK1 SPINK5 SPMIP6 SPOCD1 SPOCK2 SPOCK3 SPON2 SPP1 SPRY1 SRGN SRPX SRPX2 SSPN SSR4 ST18 ST6GAL1 ST6GALNAC3 ST6GALNAC5 ST8SIA4 ST8SIA6 STAC STAT4 STC1 STEAP1B STEAP2 STEAP4 STK32A STK33 STMN1 STXBP6 SUGCT SULF1 SULT1E1 SVEP1 SYK SYN3 SYNPO2 SYNPR SYT1 SYT8 SYTL2 TACSTD2 TAGLN TBX2 TBX5 TBXAS1 TCF21 TCF4 TCIM TEKT1 TENM3 TFEC TFF3 TFPI TFPI2 TFRC TGFB2 TGFBI TGFBR3 TGM2 THBD THBS1 THBS2 THEMIS THSD7A THY1 TIE1 TIMP1 TIMP3 TK1 TLL1 TLR7 TM4SF1 TM4SF18 TM4SF4 TMC5 TMEFF2 TMEM100 TMEM108 TMEM132D TMEM163 TMEM164 TMEM176B TMEM178B TMEM190 TMEM212 TMEM232 TMEM233 TMEM45A TMPRSS11E TMSB10 TMTC1 TMTC2 TNC TNF TNFAIP2 TNFAIP3 TNFAIP6 TNFRSF11B TNFRSF12A TNFRSF17 TNFRSF18 TNFRSF19 TNFRSF21 TNFRSF4 TNFSF10 TNIK TNIP3 TOP2A TOX TOX2 TOX3 TP63 TPM2 TPPP3 TPRG1 TPSAB1 TPX2 TRAF1 TREM1 TREM2 TRHDE TROAP TRPC6 TRPS1 TSHZ2 TSHZ3 TSPAN1 TSPAN13 TSPAN19 TSPAN5 TSPAN7 TSPAN8 TTC23L TTC29 TTN TUBA1A TUBA1B TUBB TUBB4B TWIST2 TXN TYMP TYROBP UACA UBASH3B UBE2C UBE2E2 UCHL1 UGT2B15 UNC5C UST VAV3 VCAM1 VCAN VEGFA VEGFC VEPH1 VGLL3 VIM VMO1 VSIG1 VSIG4 VTCN1 VWA3A VWA3B VWF WARS1 WDFY4 WDR49 WFDC2 WIF1 WIPF1 WWTR1 XBP1 XCL1 XDH XKR4 XPO5 ZBBX ZEB1 ZEB2 ZFP36 ZFPM2 ZMYND10 ZNF331 ZNF385B ZNF385D ZNF521 ZNF804A ZSCAN31 ZSWIM4 ZWINT

Column: can-21-3836_suptable_6_suppst6.xlsx-Malignant_Prol1-Unnamed_0
Caption: Click here for additional data file
Genes (294): ABCC9 ACYP1 ADCY3 AFG2A AGBL4 ANKRD36 ANKS1A ANLN ANP32E APOLD1 ARHGAP11B ARL15 ASAP1 ASF1B ASPM ASXL1 ATAD2 ATAD5 AURKA AURKB BARD1 BAZ1A BCL2 BICD1 BIRC5 BLM BLTP3A BRCA1 BRCA2 BRIP1 BRMS1L BUB1 BUB1B C21orf58 CBFB CBX5 CCDC14 CCDC150 CCDC18 CCNB1 CCNE2 CCNF CDC20 CDC25C CDC27 CDCA2 CDCA3 CDCA7 CDCA8 CDH13 CDK1 CDK5RAP2 CDKAL1 CDKN2A CDKN3 CENPE CENPF CENPI CENPK CENPP CENPU CEP128 CEP152 CEP192 CEP295 CERS6 CHEK2 CIP2A CKAP2 CKAP2L CKAP5 CLSPN CMSS1 CPAP CSE1L CTNND2 CYP24A1 DCLRE1C DDX11 DDX39A DEK DEPDC1B DGKH DIAPH3 DLG1 DLGAP5 DNA2 DNAJC1 DNMT1 DPP10 DTL DYNC2I2 ECT2 EFCAB11 ERI2 EXO1 EYA2 EZH2 FAF1 FAM111A FAM111B FANCA FANCB FANCC FANCD2OS FANCI FANCM FBLN5 FGL1 FIGN FILIP1L FIRRM FRMD5 G2E3 GAS2L3 GEN1 GINS1 GMDS GPC6 GPD2 GPR137C GSTCD GTSE1 H2AX H2BC11 HAT1 HELLS HES1 HMGA2 HMGB2 HMMR HP1BP3 HSPA1A IGF2BP3 ILRUN IQGAP3 ITGB3BP KHDRBS2 KIF11 KIF14 KIF15 KIF18B KIF20B KIF23 KIF24 KIF2C KIF4A KIF7 KIFC1 KNL1 KNTC1 KPNA2 KPNB1 KYNU LCORL LIG1 LIN9 LMNB1 MAD2L1 MAP3K20 MAPK14 MAST2 MCM10 MCM3 MCM7 MELK MIPOL1 MIS18BP1 MKI67 MMS22L MND1 MPHOSPH9 MSH2 MTBP MYBL2 MYO19 MYO3A NASP NCAPD3 NCAPG NCAPG2 NDC1 NDC80 NDUFAF6 NEIL3 NEURL1B NKAIN2 NSD2 NSMCE2 NUF2 NUP107 NUP210 NUSAP1 OLA1 OMD ORC6 PARPBP PBK PBX3 PDS5B PHIP PIF1 PKP4 PLK1 PNN POLA1 POLA2 POLD3 POLE POLE2 POLQ PPARD PRC1 PRIM2 PRKDC PRR11 PTTG1 R3HDM1 RACGAP1 RAD21 RAD51AP1 RALGAPA1 RALGAPA2 RBFOX1 RBFOX3 RBL1 RECQL4 RFC3 RFWD3 RGS3 RIF1 RIMKLB RIMS2 RRM1 RRM2 RSRC1 RTKN2 RTTN SCLT1 SCMH1 SEPTIN9 SGO1 SGO2 SKA2 SLC25A21 SLF1 SLFN13 SLFNL1 SMC1A SMC1B SMC2 SMC4 SMC6 SMCHD1 SPC25 SRGAP2 SRPK1 SRSF2 SST STAG1 STIL SUZ12 SYN3 SYNE2 TACC3 TCF19 TIAM1 TK1 TMPO TOP2A TPX2 TRA2B TRAPPC9 TRIM13 TROAP TSHZ2 TTF2 TTLL5 TYMS UBE2C UBE2T UGDH VRK1 WDHD1 XPO1 XRCC2 XRCC4 ZGRF1 ZNF367 ZNF43 ZNF76 ZNF83 ZRANB3 ZWINT

Column: can-21-3836_suptable_6_suppst6.xlsx-Malignant_Prol1-gene
Caption: Click here for additional data file
Genes (315): ABCC9 ACYP1 ADCY3 AFG2A AGBL4 ANKRD36 ANKS1A ANLN ANP32E APOLD1 ARHGAP11B ARL15 ASAP1 ASF1B ASPM ASXL1 ATAD2 ATAD5 AURKA AURKB BARD1 BAZ1A BCL2 BICD1 BIRC5 BLM BLTP3A BRCA1 BRCA2 BRIP1 BRMS1L BUB1 BUB1B C21orf58 CBFB CBX5 CCDC14 CCDC150 CCDC18 CCNB1 CCNE2 CCNF CDC20 CDC25C CDC27 CDCA2 CDCA3 CDCA7 CDCA8 CDH13 CDK1 CDK5RAP2 CDKAL1 CDKN2A CDKN3 CENPE CENPF CENPI CENPK CENPP CENPU CEP128 CEP152 CEP192 CEP295 CERS6 CHEK2 CIP2A CKAP2 CKAP2L CKAP5 CKS1B CKS2 CLSPN CMSS1 CPAP CSE1L CTNND2 CYP24A1 DCLRE1C DDX11 DDX39A DEK DEPDC1B DGKH DIAPH3 DLG1 DLGAP1 DLGAP5 DNA2 DNAJC1 DNMT1 DPP10 DTL DYNC2I2 ECT2 EFCAB11 ERI2 EXO1 EYA2 EZH2 FAF1 FAM111A FAM111B FANCA FANCB FANCC FANCD2OS FANCI FANCM FBLN5 FGL1 FIGN FILIP1L FIRRM FRMD5 G2E3 GAS2L3 GEN1 GINS1 GMDS GPC6 GPD2 GPR137C GSTCD GTSE1 H2AX H2AZ1 H2AZ2 H2BC11 HAT1 HELLS HES1 HMGA1 HMGA2 HMGB1 HMGB2 HMGB3 HMGN2 HMMR HP1BP3 HSPA1A IGF2BP3 ILRUN IQGAP3 ITGB3BP KHDRBS2 KIF11 KIF14 KIF15 KIF18B KIF20B KIF23 KIF24 KIF2C KIF4A KIF7 KIFC1 KNL1 KNTC1 KPNA2 KPNB1 KYNU LCORL LIG1 LIN9 LMNB1 LRP4 MAD2L1 MAP3K20 MAPK14 MAST2 MCM10 MCM3 MCM7 MELK MIPOL1 MIS18BP1 MKI67 MMS22L MND1 MPHOSPH9 MSH2 MTBP MYBL2 MYO19 MYO3A NASP NCAPD3 NCAPG NCAPG2 NDC1 NDC80 NDUFAF6 NEIL3 NEURL1B NKAIN2 NSD2 NSMCE2 NUF2 NUP107 NUP210 NUSAP1 OLA1 OMD ORC6 PARPBP PBK PBX3 PCNA PDS5B PHIP PIF1 PKP4 PLCB1 PLK1 PNN POLA1 POLA2 POLD3 POLE POLE2 POLQ PPARD PRC1 PRIM2 PRKDC PRR11 PTMA PTTG1 R3HDM1 RACGAP1 RAD21 RAD51AP1 RAD51B RALGAPA1 RALGAPA2 RBFOX1 RBFOX3 RBL1 RECQL4 RFC3 RFWD3 RGS3 RIF1 RIMKLB RIMS2 RRM1 RRM2 RSRC1 RTKN2 RTTN SCLT1 SCMH1 SDK1 SEPTIN9 SGO1 SGO2 SKA2 SLC25A21 SLF1 SLFN13 SLFNL1 SMC1A SMC1B SMC2 SMC4 SMC6 SMCHD1 SPC25 SRGAP2 SRPK1 SRSF2 SST STAG1 STIL STMN1 SUZ12 SYN3 SYNE2 TACC3 TCF19 TIAM1 TK1 TMPO TOP2A TPX2 TRA2B TRAPPC9 TRIM13 TROAP TSHZ2 TTF2 TTLL5 TUBA1B TUBA1C TUBB TUBB4B TYMS UBE2C UBE2T UGDH VRK1 WDHD1 WWOX XPO1 XRCC2 XRCC4 ZGRF1 ZNF367 ZNF43 ZNF76 ZNF83 ZRANB3 ZWINT

Column: can-21-3836_suptable_6_suppst6.xlsx-Malignant_Prol2-gene
Caption: Click here for additional data file
Genes (1477): AAMP ABCF1 ABRACL ACAT2 ACP1 ACTB ACTG1 ACTL6A ACTR1A ACTR3 ADAM15 ADH5 ADI1 ADISSP ADM ADRM1 AGPAT2 AGR2 AGTRAP AHCY AHSA1 AIMP1 AIMP2 AK1 AK2 AKR1B1 AKR1B10 AKR7A2 ALDH3A1 ALDOA ALG3 AMBRA1 ANAPC11 ANAPC13 ANLN ANP32A ANP32B ANP32E ANTKMT ANXA1 ANXA2 ANXA3 ANXA5 AP1S1 AP2S1 APH1A APLP2 APMAP APOBEC3B APOC1 APOE APOO APRT ARF1 ARF4 ARF5 ARF6 ARHGDIA ARHGDIB ARL1 ARL6IP4 ARL6IP5 ARLN ARMC9 ARPC1A ARPC1B ARPC2 ARPC3 ARPC5 ARPC5L ASAH1 ASF1B ASPM ATF4 ATG101 ATIC ATOX1 ATP1B3 ATP5F1A ATP5F1B ATP5F1C ATP5F1D ATP5F1E ATP5IF1 ATP5MC1 ATP5MC2 ATP5MC3 ATP5ME ATP5MG ATP5MJ ATP5MK ATP5PB ATP5PD ATP5PF ATP6AP1 ATP6AP2 ATP6V0B ATP6V0E1 ATP6V0E2 ATP6V1F ATP6V1G1 ATRAID AURKA AURKAIP1 AURKB AZGP1 B2M BAD BAIAP2L1 BANF1 BAX BBLN BCAP29 BCAP31 BCAS2 BCL2L12 BEX3 BID BIRC5 BLVRA BLVRB BOLA3 BRK1 BRMS1 BSG BST2 BTF3 BTG3 BUB3 BUD23 BUD31 BZW1 C12orf57 C19orf33 C19orf53 C1QA C1QB C1QBP C1orf122 C5orf15 CA9 CACYBP CALM1 CALM3 CALR CALU CANT1 CANX CAP1 CAPG CAPN1 CARHSP1 CAVIN3 CBX1 CBX3 CBX5 CCDC167 CCDC25 CCDC34 CCDC59 CCDC85B CCNA2 CCNB1 CCNB2 CCND1 CCNI CCT2 CCT3 CCT4 CCT5 CCT6A CCT7 CCT8 CD151 CD164 CD320 CD47 CD59 CD63 CD74 CD82 CD9 CD99 CDC123 CDC20 CDC25B CDC37 CDC42 CDCA3 CDCA4 CDCA5 CDCA8 CDK1 CDK2AP2 CDK4 CDKN2A CDKN2C CDKN3 CEACAM6 CEBPB CENPA CENPE CENPF CENPK CENPM CENPN CENPU CENPW CEP55 CERS2 CETN2 CETN3 CFAP20 CFB CFL1 CFL2 CHCHD1 CHCHD10 CHCHD2 CHCHD3 CHID1 CHLSN CHMP1A CHMP2A CHMP2B CHMP3 CHMP4B CHMP5 CHPF CHTOP CIAO2A CIAO2B CIB1 CISD1 CISD2 CISD3 CKAP2 CKAP4 CKB CKS1B CKS2 CLDN3 CLDN4 CLIC1 CLPTM1L CLSPN CLTA CLTB CLVS1 CMC2 CMPK1 CMTM6 CNBP CNDP2 CNIH1 CNIH4 CNN3 CNP CNPY3 COA3 COA4 COL1A2 COL3A1 COMMD4 COMMD6 COMTD1 COPE COPRS COPS6 COPS9 COPZ1 CORO1B COTL1 COX14 COX16 COX17 COX4I1 COX5A COX5B COX6B1 COX6C COX7A2 COX7A2L COX7B COX7C COXFA4 COXFA4L3 CRABP2 CRELD2 CRIP1 CRTC3 CSDE1 CSRP1 CST1 CST3 CST4 CST6 CSTB CTHRC1 CTSA CTSB CTSC CTSE CTSL CTSS CTSV CTSZ CUEDC2 CUTA CWC15 CXCL16 CXCL17 CYB5A CYBA CYC1 CYCS DAD1 DBI DBNL DCAF13 DCK DCTN3 DCTPP1 DCXR DDOST DDRGK1 DDT DDX18 DDX21 DDX24 DDX39A DDX54 DEFB4A DEK DEPDC1 DERL1 DERL3 DGUOK DHCR24 DHFR DHRS7 DKC1 DLD DLGAP5 DMAC1 DNAJA1 DNAJA2 DNAJB1 DNAJB11 DNAJB6 DNAJC8 DNASE2 DNPH1 DPM1 DPM3 DPY30 DRAP1 DSP DSTN DTYMK DUSP23 DUT DYNC2I2 DYNLL1 DYNLL2 DYNLRB1 DYNLT1 DZIP1L EBNA1BP2 EBP EBPL ECH1 ECHS1 ECT2 EDF1 EEF1A1 EEF1B2 EEF1D EEF2 EFCAB10 EFCAB3 EFHD2 EHD1 EI24 EIF1 EIF1AX EIF2B5 EIF2S1 EIF2S2 EIF3D EIF3E EIF3F EIF3G EIF3H EIF3I EIF3K EIF4A1 EIF4A3 EIF4E EIF4E2 EIF4EBP1 EIF4G2 EIF4H EIF5 EIF5A EIF5B ELOB ELOC EMC10 EMC4 EMC6 EMC7 EMC9 ENO1 ENY2 EPCAM EPHX1 ERG28 ERGIC2 ERGIC3 ERH ERP29 ESD ETFB EWSR1 EXOSC4 FAAP20 FABP5 FADD FAM111A FAM174C FAM32A FAM3C FAM76A FAU FBL FBP1 FDPS FH FIBP FIS1 FKBP1A FKBP2 FKBP3 FKBP4 FKBP8 FLNA FMC1-LUC7L2 FOXJ1 FOXM1 FSCN1 FTH1 FTL FUCA1 FUCA2 FUNDC2 FXYD3 FXYD5 G6PD GABARAPL2 GADD45GIP1 GAPDH GCHFR GCSH GDI2 GET3 GFUS GGACT GGCT GGH GHITM GID8 GINS2 GLA GLO1 GLOD4 GLRX5 GLUL GMNN GNB2 GNG5 GPAA1 GPS1 GPS2 GPX1 GPX2 GPX4 GRN GRPEL1 GSDMD GSTM3 GSTO1 GSTP1 GTF2A2 GTF3C6 GUK1 GUSB H1-0 H1-10 H2AJ H2AX H2AZ1 H2AZ2 H2BC12 H3-3B H4C3 HACD3 HACL2 HADH HAX1 HDGF HES1 HINT1 HINT2 HJURP HLA-A HLA-B HLA-C HLA-DMB HLA-DPA1 HLA-DPB1 HLA-DQA1 HLA-DQB1 HLA-DRA HLA-DRB1 HLA-DRB5 HLA-E HMG20B HMGA1 HMGB1 HMGB2 HMGB3 HMGN1 HMGN2 HMMR HNRNPA0 HNRNPA1 HNRNPA1L2 HNRNPA2B1 HNRNPA3 HNRNPAB HNRNPF HNRNPH2 HNRNPH3 HNRNPK HNRNPM HNRNPR HPRT1 HSBP1 HSD17B10 HSP90AA1 HSP90AB1 HSP90B1 HSPA1A HSPA5 HSPA8 HSPB1 HSPD1 HTATIP2 HTATSF1 HYLS1 ID1 ID3 IDH2 IDI1 IER3 IFI27 IFI27L2 IFI35 IFI6 IFITM2 IFITM3 IFRD2 IGFBP2 IGFBP7 IL32 ILF2 IMP3 IMPDH2 ING2 ISCA2 ISG15 ISOC2 ITGB1 ITM2B JAGN1 JPT1 JTB KARS1 KDELR1 KIF20B KIF23 KIF2C KIF4A KIFC1 KNSTRN KPNA2 KRT10 KRT18 KRT19 KRT6A KRT7 KRT8 LAGE3 LAMP1 LAMP2 LAMTOR1 LAMTOR2 LAMTOR4 LAMTOR5 LAP3 LAPTM4A LAPTM4B LBR LCN2 LDHA LDHB LEPROTL1 LGALS1 LGALS3 LGALS3BP LINGO1 LLPH LMAN1 LMAN2 LMNA LMNB1 LMNB2 LPCAT1 LRP10 LRPAP1 LRRC59 LSM1 LSM2 LSM3 LSM4 LSM5 LSM6 LSM7 LSR LY6D LY6E LYAR LYZ M6PR MACROH2A1 MAD2L1 MAD2L2 MAF1 MAGEF1 MAGOH MAGOHB MAL2 MAMDC2 MANF MAPK13 MAPRE1 MARCKSL1 MAZ MCM3 MCM4 MCM7 MCTS1 MCUB MDH1 MDH2 MDK MEA1 MEAF6 MESD METTL9 MGAT2 MGST3 MICOS13 MIS18A MKI67 MKKS MLEC MLF2 MMADHC MMP7 MOB1A MOB4 MORF4L1 MORF4L2 MPC2 MPDU1 MPLKIP MPST MPZL2 MRFAP1 MRPL11 MRPL13 MRPL14 MRPL15 MRPL16 MRPL17 MRPL18 MRPL20 MRPL21 MRPL22 MRPL23 MRPL24 MRPL27 MRPL28 MRPL3 MRPL32 MRPL36 MRPL37 MRPL4 MRPL40 MRPL41 MRPL47 MRPL49 MRPL50 MRPL51 MRPL52 MRPL54 MRPL55 MRPL57 MRPS10 MRPS12 MRPS15 MRPS16 MRPS18A MRPS18B MRPS2 MRPS21 MRPS23 MRPS26 MRPS33 MRPS34 MRPS6 MRPS7 MSMO1 MSRB1 MSRB2 MT-ATP6 MT-CO1 MT-CO2 MT-CO3 MT-CYB MT-ND1 MT-ND2 MT-ND3 MT-ND4 MT-ND4L MT-ND5 MT1E MT1X MT2A MTCH1 MTCH2 MTDH MTHFD2 MTUS2 MTX1 MYC MYDGF MYH9 MYL12A MYL12B MYL6 MZT1 MZT2A MZT2B NAA20 NAA38 NACA NACA2 NANS NAP1L1 NAP1L4 NARS1 NASP NAXE NBL1 NCAPG NCBP2AS2 NDC80 NDUFA1 NDUFA12 NDUFA2 NDUFA3 NDUFA5 NDUFA6 NDUFA8 NDUFAB1 NDUFAF3 NDUFAF8 NDUFB1 NDUFB10 NDUFB11 NDUFB2 NDUFB3 NDUFB4 NDUFB5 NDUFB6 NDUFB7 NDUFB9 NDUFC1 NDUFS3 NDUFS5 NDUFS6 NDUFS7 NDUFS8 NDUFV2 NECTIN2 NEK2 NENF NEU1 NHERF1 NHP2 NHSL2 NICOL1 NIFK NINJ1 NME4 NMI NMU NOB1 NOLC1 NONO NOP10 NOP16 NOP56 NPC2 NPM1 NQO1 NRM NSFL1C NTMT1 NUBP2 NUCB1 NUCB2 NUCKS1 NUCLEOLIN NUDC NUDT1 NUF2 NUPR1 NUSAP1 NUTF2 NXT1 OAS1 OAZ1 OAZ2 OCIAD1 OCIAD2 OOEP ORMDL2 OST4 OSTC P4HB PA2G4 PABPC1 PAFAH1B3 PAICS PARK7 PARP1 PBDC1 PBK PCBD1 PCBP1 PCDH11X PCDH11Y PCMT1 PCNA PCOLCE2 PDAP1 PDCD5 PDHA1 PDHB PDIA3 PDIA4 PDIA6 PDLIM1 PDLIM4 PDZD11 PDZK1IP1 PEBP1 PEF1 PERP PFDN2 PFDN4 PFDN5 PFDN6 PFKP PFN1 PGAM1 PGD PGK1 PGLS PGP PGRMC1 PGRMC2 PHB1 PHB2 PHF19 PHF5A PHGDH PHLDA2 PHPT1 PI3 PIGT PIN1 PKM PKP3 PLAAT3 PLAAT4 PLEKHA6 PLEKHA7 PLEKHJ1 PLGRKT PLIN3 PLK1 PLP2 PLPP2 PLSCR1 PMAIP1 PMVK POC1A POLD2 POLD4 POLDIP2 POLE3 POLE4 POLR2E POLR2F POLR2G POLR2J POLR2K POLR2L POLR3K POMP POP7 PPA1 PPDPF PPIA PPIB PPIC PPIF PPIH PPIL1 PPM1G PPP1CA PPP1CC PPP1R7 PPP2R1A PPP4C PPT1 PRC1 PRDX1 PRDX3 PRDX4 PRDX5 PRDX6 PRELID1 PRKCSH PRMT1 PRNP PRPF19 PRSS1 PSAP PSMA3 PSMA4 PSMA5 PSMA7 PSMB1 PSMB2 PSMB3 PSMB4 PSMB5 PSMB6 PSMB7 PSMB8 PSMB9 PSMC1 PSMC2 PSMC3 PSMC4 PSMC5 PSMD11 PSMD12 PSMD13 PSMD14 PSMD3 PSMD4 PSMD6 PSMD7 PSMD8 PSME1 PSME2 PSMG1 PSMG3 PTBP1 PTGES3 PTMA PTMS PTP4A1 PTTG1 PTTG1IP PUF60 PYCARD PYCR1 PYURF QPCT RAB11B RAB13 RAB25 RAB34 RAB5IF RAB8A RABAC1 RAC1 RACGAP1 RACK1 RAD21 RAD23A RAD51AP1 RAMP1 RAN RANBP1 RASGEF1B RBBP7 RBCK1 RBM17 RBM3 RBM42 RBM8A RBMX2 RBX1 RCN1 RCN2 REEP4 REEP5 RER1 RETREG2 REXO2 RFC2 RFC4 RHBDD2 RHEB RHOA RHOC RNASEH2A RNASEH2C RNF181 RNF187 RNF26 RNF5 RNH1 RNPS1 ROMO1 RPA2 RPA3 RPL10 RPL10A RPL11 RPL12 RPL13 RPL13A RPL14 RPL15 RPL18 RPL18A RPL19 RPL21 RPL22 RPL22L1 RPL23 RPL23A RPL24 RPL26L1 RPL27 RPL27A RPL28 RPL29 RPL3 RPL30 RPL31 RPL32 RPL34 RPL35 RPL35A RPL36 RPL36AL RPL37 RPL37A RPL38 RPL39 RPL39L RPL4 RPL41 RPL5 RPL6 RPL7 RPL7A RPL8 RPL9 RPLP0 RPLP1 RPLP2 RPN1 RPN2 RPS11 RPS12 RPS13 RPS14 RPS15 RPS15A RPS16 RPS18 RPS19 RPS19BP1 RPS2 RPS20 RPS23 RPS24 RPS25 RPS26 RPS27 RPS27A RPS27L RPS28 RPS29 RPS3 RPS3A RPS4X RPS5 RPS6 RPS7 RPS8 RPS9 RPSA RPSA2 RRAGA RRM1 RRM2 RRP7A RSL1D1 RSL24D1 RTN3 RTN4 RTRAF S100A10 S100A11 S100A13 S100A14 S100A16 S100A2 S100A4 S100A6 S100A8 S100A9 S100P SAA1 SAA2 SAC3D1 SACK1D SAP18 SAPCD2 SAR1A SARAF SCAND1 SCD SDC1 SDCBP SDF2L1 SDF4 SDHA SDHC SDR16C5 SEC11A SEC11C SEC61B SEC61G SELENOF SELENOK SELENOS SELENOT SELENOW SEPHS2 SEPTIN7 SERBP1 SERF2 SERINC2 SERP1 SERPINB1 SERPINB6 SERPINH1 SET SF3B4 SF3B5 SF3B6 SFN SFPQ SFT2D1 SFTA2 SGO1 SGO2 SH3BGRL3 SHCBP1 SHISA5 SHMT2 SIK3 SIVA1 SKA2 SKP1 SLBP SLC16A3 SLC1A5 SLC25A3 SLC25A39 SLC25A5 SLC25A6 SLC26A3 SLC27A4 SLC35B2 SLC39A1 SLC39A4 SLC3A2 SLC47A1 SLC52A2 SLC75A1 SLIRP SLX9 SMC2 SMC3 SMC4 SMDT1 SMIM15 SMIM22 SMIM26 SMIM29 SMS SNF8 SNRNP25 SNRNP70 SNRPB SNRPB2 SNRPC SNRPD1 SNRPD2 SNRPD3 SNRPE SNRPF SNRPG SNU13 SNX17 SNX3 SNX6 SOD1 SPCS1 SPCS2 SPCS3 SPINT1 SPP1 SQLE SQOR SRD5A3 SRI SRM SRP14 SRP9 SRPRB SRSF2 SRSF3 SRSF9 SSB SSBP1 SSNA1 SSR1 SSR2 SSR3 SSR4 SSRP1 SSU72 ST13 ST14 STEAP1 STEAP1B STIP1 STMN1 STMP1 STOM STOML2 STRAP STUB1 SUB1 SUMO1 SUMO3 SUPT16H SUPT4H1 SURF4 SVIP SYNGR2 SYPL1 TACC3 TACSTD2 TAF7 TAF9 TAGLN2 TALDO1 TAP1 TAPBP TAX1BP3 TBCA TBCB TBL2 TCEAL4 TCEAL9 TCP1 TECR TEDC1 TEX264 TGIF1 THOC7 THYN1 TIMM10 TIMM13 TIMM17A TIMM17B TIMM8A TIMM8B TIMP1 TK1 TKT TM4SF1 TMA7 TMBIM6 TMCO1 TMED10 TMED2 TMED3 TMED9 TMEM106C TMEM109 TMEM123 TMEM147 TMEM14A TMEM14C TMEM160 TMEM167A TMEM176B TMEM208 TMEM230 TMEM258 TMEM45A TMEM50A TMEM54 TMEM59 TMEM70 TMEM9 TMEM97 TMPO TMSB10 TMSB4X TMUB1 TNFRSF12A TOMM20 TOMM22 TOMM40 TOMM7 TOP2A TPD52L2 TPI1 TPM1 TPM3 TPM4 TPRKB TPT1 TPX2 TRAM1 TRAPPC1 TRAPPC2L TRAPPC3 TRAPPC4 TRIM28 TRIM47 TRIP13 TRIP6 TRIR TRMT112 TROAP TSEN34 TSFM TSN TSPAN13 TSPAN15 TSPAN6 TSPO TUBA1A TUBA1B TUBA1C TUBA4A TUBB TUBB2A TUBB4B TUBG1 TUFM TWF1 TXN TXN2 TXNDC12 TXNDC17 TXNL1 TXNRD1 TYMS U2AF1 UBA52 UBB UBC UBE2A UBE2C UBE2I UBE2L3 UBE2L6 UBE2N UBE2S UBE2T UBE2V2 UBL4A UBL5 UBXN1 UCHL1 UCP2 UPP1 UQCC2 UQCC3 UQCR10 UQCRB UQCRC1 UQCRFS1 UQCRH UQCRQ USP1 UTP11 UXT VAMP8 VBP1 VCP VDAC1 VDAC2 VDAC3 VIM VPS25 VPS28 VPS29 VRK1 VTI1B WARS1 WDR1 XPO5 XRCC6 YBX1 YIF1A YIPF3 YKT6 YWHAB YWHAE YWHAG YWHAH YWHAQ YWHAZ ZC3H15 ZCRB1 ZDHHC12 ZDHHC4 ZFYVE21 ZMAT2 ZMYM4 ZNF593 ZNF706 ZNF90 ZNHIT1 ZWINT
